Gene lists read by software from the paper's tables and supplementary files (Rummagene). Names were converted to human gene symbols, whatever the organism studied; row order is not kept.

Genes (37): ANK1, AP1S2, APOL3, ASB2, ATP11C, C1orf21, C2orf72, CA12, CLEC3B, DPYSL2, EFNB1, ENTREP1, FHL2, GPR162, HES2, HSPA6, HTR5A, IQCN, KRT19, LAMC1, LHFPL2, MDGA1, NLGN4X, PFKFB4, PGC, PLEKHA6, PPFIA4, RNF182, SDC3, SLC24A3, STMN4, TECPR2, TGFBR3, TLR3, TMEM45A, TNNT1, ZNF577
Column: CAS-109-3159.nxml--Gene_symbol
Caption: selected genes known to be associated with cell migration and invasion using IPA (Table **1**)  Chronic hypoxia‐induced slug‐upregulated genes associated with cell migration and invasionPGCPLEKHA6LAMC1RNF182C2orf72APOL3ZNF577CA12KRT19ASB2TLR3C1orf21NLGN4XDPYSL2FAM189A2KIAA1683GPR162TNNT1PPFIA4LHFPL2TGFBR3FHL2TMEM45ASLC24A3CLEC3BSDC3HES2EFNB1AP1S2RASSF2 SCNN1GSTMN4HTR5AMDGA1PFKFB4ATP11CANK1TECPR2HSPA6

Paper: PMC6172048
